Source: Rummagene, which extracts columns of genes from supplementary tables. Genes are given as human symbols even where the study used another organism, and not in the table's order.

Genes (9): KIT, ISL1, MED23, STIM1, CERT1, SRD5A2, NEMP1, GPR152, TECRL
Column: v1.xml-Table_1-Nearest_Gene

Genes (9): SNED1, TOM1L1, RAD52, TBC1D9, TMA16, KCNE1, KYAT3, ADAMTS9, CPO
Column: v1.xml-Table_2-Nearest_Gene

Paper: PMC13509221
